Paper: PMC9626989
Gene lists read by software from the paper's tables and supplementary files (Rummagene). Names were converted to human gene symbols, whatever the organism studied; row order is not kept.

Column: Table_2.DOCX-0-Gene
Caption: < 0.005. A total of 418 genes co-expressed with CENPA were finally screened out (**Supplementary Table 2**)  Click here for additional data file
Genes (402): ACTL6A ADAMTS7 AGBL5 AK2 ALYREF APEX2 ARHGAP11A ARHGAP11B ARHGEF39 ASF1B ASPM ATAD2 ATAD5 AUNIP AURKA AURKB BIRC5 BORA BRCA1 BRCA2 BRIP1 BTG3 BUB1 BUB1B BYSL C18orf54 C21orf58 C4orf46 C5orf34 C8orf76 CARHSP1 CASP2 CASP3 CASP6 CCDC15 CCDC150 CCDC18 CCDC77 CCNA2 CCNB1 CCNB2 CCNE1 CCNF CCNJL CD276 CDC20 CDC25A CDC25B CDC25C CDC45 CDC6 CDC7 CDCA2 CDCA3 CDCA4 CDCA5 CDCA7 CDCA7L CDCA8 CDK1 CDK2 CDKN2C CDKN3 CDT1 CENPE CENPF CENPH CENPI CENPK CENPL CENPM CENPN CENPO CENPU CENPW CEP55 CEP89 CHAF1A CHAF1B CHEK1 CHEK2 CHRNA5 CKAP2 CKAP2L CKAP4 CKS2 CLP1 CLSPN CNIH4 COQ2 CTNNAL1 CTPS1 DAXX DBF4 DCLRE1B DDIAS DDOST DDX11 DDX20 DDX39A DEK DEPDC1 DEPDC1B DESI2 DIAPH3 DKC1 DLGAP5 DNMT1 DNMT3B DONSON DOT1L DRAXIN DSCC1 DSN1 DTL DTYMK E2F1 E2F2 E2F7 E2F8 ECT2 EFNB1 ELAVL1 ELOA EME1 EPHB2 ERCC6L ESCO2 ESPL1 EXO1 EZH2 FAAP24 FAM111A FAM111B FANCA FANCC FANCD2 FANCE FANCI FBXO43 FBXO5 FEN1 FIRRM FKBP7 FOXM1 GABPB1 GAS2L3 GEN1 GGH GINS1 GINS2 GINS4 GJC1 GLE1 GMPS GPX7 GTSE1 H2AX H2AZ1 H2AZ2 HASPIN HAUS1 HAUS5 HAUS8 HDGF HELLS HJURP HMGB2 HMGB3 HMGN2 HMMR HNRNPAB HROB HSPG2 IGFBP2 IKBIP ILF2 IQGAP3 IRX5 ISL2 ITGB3BP KATNA1 KDELR2 KDM1A KHDRBS1 KIF11 KIF14 KIF15 KIF18A KIF18B KIF20A KIF20B KIF23 KIF24 KIF2C KIF4A KIFC1 KLHDC8A KNL1 KNSTRN KNTC1 KPNA2 LIG1 LIN9 LMNB1 LMNB2 LRR1 LRRC42 MACROH2A1 MAD2L1 MAD2L2 MASTL MCM10 MCM2 MCM3 MCM4 MCM5 MCM6 MCM7 MCM8 MELK MGME1 MIS18A MKI67 MLX MMS22L MND1 MRGBP MSH6 MTFR2 MXD3 MYB MYBL2 NAA38 NANP NASP NCAPD2 NCAPG NCAPG2 NCAPH NDC1 NDC80 NEIL3 NEK2 NEMP1 NKIRAS2 NOL10 NOP14 NR2C2AP NRAS NRBP1 NRM NT5DC2 NUF2 NUP37 NUP62 NUP85 NUSAP1 NXT1 ODC1 ODF2 OIP5 ORC1 ORC6 P3H1 P4HB PARPBP PAXIP1 PBK PCLAF PCNA PDIA4 PDIA5 PHF19 PIF1 PIMREG PKN3 PLK1 PLK4 PMM2 POC1A POGLUT2 POLA2 POLD3 POLE POLE2 POLQ POLR2D PPIH PPM1G PPP4C PRC1 PRIM1 PRIM2 PRPF4 PRR11 PSMC3IP PTBP1 PTK7 PTTG1 RACGAP1 RAD18 RAD51 RAD51AP1 RAD54B RAD54L RBBP8 RBM15B RBM8A RCC1 RCC2 REEP4 RFC2 RFC3 RFC4 RFC5 RFWD3 RMI2 RNASEH2A RNF122 RPIA RPN2 RRM1 RRM2 RTKN2 RUMY3 RUMY4 SACK1D SEC61A1 SERPINH1 SF3A3 SGO1 SGO2 SHCBP1 SKA1 SKA3 SKP2 SMARCE1 SMC4 SNRNP40 SNRPB SOX11 SPAG5 SPC24 SPC25 SPINDOC STIL STK38 TACC3 TARBP2 TCF19 TCF3 TEAD2 TEDC2 TGFB1I1 TGIF1 TICRR TIMCC TIMELESS TK1 TMEM106C TMEM131L TMEM39B TMPO TMSB15A TOE1 TONSL TOP2A TPX2 TRA2B TRAIP TRIM24 TRIP13 TROAP TTK TUBB TUBG1 TXLNA TYMS UBE2C UBE2I UBE2S UBE2T UBTD2 USP1 VRK1 WDCP WDHD1 WDR62 WDR76 WDR77 WEE1 XRCC2 YBX1 YTHDF2 ZC3HC1 ZNF367 ZNF829 ZNF850 ZNF90 ZWILCH ZWINT
